Paper: PMC11700820
Source: Rummagene, which extracts columns of genes from supplementary tables. Genes are given as human symbols even where the study used another organism, and not in the table's order.

Column: Image1.pdf-1-MYO1C
Genes (25): AIF1 CAND1 CCDC88A CCNJ CMBL CPEB2 CROCC DDX21 DYSF EFNB3 EIF3A FIBP FKBP4 KCNE3 KRCC1 NRBP1 OLAH RECQL4 SNX5 STYXL1 TOR3A TRMT6 USB1 VCX2 ZBTB11

Column: Image1.pdf-2-DOCK7
Genes (9): C17orf67 CRYZL1 EEFSEC FRS2 OR6K2 RABIF ZNF540 ZNF711 ZNF783
